Paper: PMC13617656
Source: Rummagene, which extracts columns of genes from supplementary tables. Genes are given as human symbols even where the study used another organism, and not in the table's order.

Column: ijbsv22p7491s1.pdf-4-Keloid17
Genes (11): BRAF DENND2B KRAS LZTR1 MRAS NRAS PTPN11 RAF1 RIT1 SOS1 SOS2
